Source: Rummagene, which extracts columns of genes from supplementary tables. Genes are given as human symbols even where the study used another organism, and not in the table's order.

Genes (48): ACADM ACTC1 ACYP2 ADH1B ADIPOQ ANKRD1 ANKRD10 ASB1 CAMK2A CASQ2 CIDEC CLTCL1 CRAT DCAF6 DGLUCY ETFDH GOT1 GPD1L GRIP2 HSPB8 IDH2 IP6K3 KLHL30 MAP3K7CL MAPK13 MYLK4 NATD1 NNAT P2RX6 PFKM PKIA PLA2G4C PLN PPP1R3C PPP1R3F PYGL RNF149 SCN3B SCT SERPINB5 SLC25A4 SMTNL2 SYN1 TMEM38B TRIM63 VIT YBX3 ZNF385B
Column: fgene-16-1616868.nxml-TABLE_2-Gene

Paper: PMC12450687
